Gene lists read by software from the paper's tables and supplementary files (Rummagene). Names were converted to human gene symbols, whatever the organism studied; row order is not kept.

Genes (22): APOB, KLHL24, PTCH1, EP300, CYP1A1, HDAC5, SLC10A1, MAP2K2, DUSP10, ERBB2, BRCA1, NCOA1, PIK3CA, AR, MTOR, SMO, BCL6, TP53, CASP8, NCOA7, GABRR1, ESR1
Column: ijerph-14-01158.nxml--Degree_Centrality
Caption: six categorized networks, physical interactions between the gene products were the most frequent links. **Table 2**  Top five genes with the highest centrality and their interacting genes and networks based on the GeneMANIA network map13ARBRCA1CASP8EP300ERBB2HDAC5NCOA1NCOA7PIK3CASLC10A1SMOTP5312BCL6ESR1MTORCYP1A1DUSP10KLHL24PTCH111MAP2K2APOBGABRR1

Paper: PMC5664659
